Paper: PMC11365612
Gene lists read by software from the paper's tables and supplementary files (Rummagene). Names were converted to human gene symbols, whatever the organism studied; row order is not kept.

Column: medi-103-e39515.nxml-Table_2-Gene
Genes (10): CCND1, CXCL8, EGFR, ESR1, GAPDH, GSK3B, MMP9, PTGS2, TNF, TP53

Column: medi-103-e39515-s002.xlsx-Sheet1-Table_S2_Analysis_of_topological_parameters_of_core_targets
Genes (35): ABCB1, ABCG2, ACE, ADA, AKR1B1, CCND1, CDK2, CXCL8, CYP19A1, CYP1B1, DPP4, DRD2, EGFR, ESR1, ESR2, F2, GAPDH, GRM1, GSK3B, HMGCR, HSP90AA1, IL2, KDR, MAOA, MAOB, MAPK1, MMP9, PPARA, PTGS2, PTPRC, SERPINE1, SHH, TNF, TP53, XDH
